Paper: PMC10983979
Gene lists read by software from the paper's tables and supplementary files (Rummagene). Names were converted to human gene symbols, whatever the organism studied; row order is not kept.

Column: media-1.xlsx-Supplemental_Table_1-Unnamed_1
Genes (18): ARSB, CD19, CD28, CD4, CD44, CD80, CD86, CTLA4, ENTPD1, HAVCR2, IL2, KLRG1, LAG3, LAMP1, PTPRC, SDC1, SELL, TNFRSF17
